Paper: PMC3598011
Source: Rummagene, which extracts columns of genes from supplementary tables. Genes are given as human symbols even where the study used another organism, and not in the table's order.

Column: v1.xml-Table_1-GeneSymbol; v1.xml-Table_2-Gene_Symbol; v1.xml-Table_3-Unnamed_0
Genes (8): CFH, EPAS1, FSTL3, IGFBP1, MMP12, PAEP, S100A8, SEMA3C
